Paper: PMC6091870
Gene lists read by software from the paper's tables and supplementary files (Rummagene). Names were converted to human gene symbols, whatever the organism studied; row order is not kept.

Column: NIHMS1500496-supplement-4.xlsx-Sheet1-Table_S3_Summary_and_annotation_of_shared_human_and_mouse_LINC00116_co-expressed_genes_Related_to_Figure_1
Caption: genes having reported roles in assembling respiratory chain complexes, mitochondrial ribosomes, and iron-sulfur clusters (**Table S3**)
Genes (77): ACOT13 ATP5F1E ATP5MF ATP5MJ ATP5MK ATP5PD BOLA1 BOLA3 CHCHD1 CHURC1 CISD1 CMC1 COA3 COA8 COPS9 COX14 COX16 COX17 COX6B1 DBI EMC6 HSPE1 IMP3 KGD4 LAMTOR2 MALSU1 MDP1 MICOS10 MICOS13 MRPL14 MRPL17 MRPL33 MRPL34 MRPL36 MRPL41 MRPL52 MRPL54 MRPS12 MRPS14 MRPS16 MRPS24 MRPS28 MRPS33 NDUFA12 NDUFA13 NDUFA2 NDUFA3 NDUFA7 NDUFA8 NDUFAF3 NDUFAF8 NDUFB10 NDUFB2 NDUFB3 NDUFB6 NDUFB7 NDUFB8 NDUFB9 NDUFC1 NDUFS7 NDUFS8 NDUFV3 NOP10 OXLD1 PTRHD1 ROMO1 RPS27L SDHAF1 SF3B5 SLIRP SNRPD2 TIMM8B TMEM160 TRAPPC5 UQCR10 UQCR11 UQCRQ

Column: NIHMS1500496-supplement-2.xlsx-Sheet1-Unnamed_2
Caption: datasets (Obayashi et al., 2008). Among the top 200 co-expressed genes in both species (**Table S1**)
Genes (303): AAMDC ACOT13 ACYP1 ACYP2 ALKBH7 ANAPC13 ANKRD39 ANTKMT AP4S1 ATOX1 ATP5F1E ATP5MC1 ATP5MC2 ATP5MC3 ATP5ME ATP5MF ATP5MJ ATP5MK ATP5PD ATP6V0E1 ATRAID AVPI1 BCS1L BLOC1S1 BOLA1 BOLA3 BORCS7 C14orf119 C15orf40 C15orf61 C19orf53 CBR1 CCDC107 CHCHD1 CHCHD5 CHCHD7 CHRAC1 CHURC1 CIAO2B CISD1 CISD3 CLPP CMC1 CNPY2 COA3 COA4 COA5 COA8 COMMD1 COPS9 COQ2 COQ9 COX14 COX16 COX17 COX5B COX6A1 COX6B1 COX7A2 COX7B COX8A COXFA4 DBI DDT DHRS7B DMAC1 DNAJC15 DNAJC19 DNAJC4 DNLZ DPH3 DPM3 DPY30 DUSP19 DUSP23 DYNLL1 DYRK4 EBPL ECI1 ELOB EMC6 EMG1 ENDOG ETFB FAHD1 FAM162A FDX1 FUOM GADD45GIP1 GEMIN6 GLRX2 GTF2H5 GUK1 H2AJ HDDC3 HINT2 HINT3 HSPE1 HYPK IAH1 IMMP1L IMMP2L IMP3 IMP4 ITGB1BP1 KGD4 KXD1 LAMTOR2 LAMTOR4 LAMTOR5 LSM10 LSM6 LYRM2 MALSU1 MCEE MCRIP2 MDP1 MED11 MED31 METTL22 METTL5 MICOS10 MICOS13 MIEN1 MKKS MRPL12 MRPL13 MRPL14 MRPL17 MRPL21 MRPL22 MRPL23 MRPL24 MRPL27 MRPL33 MRPL34 MRPL35 MRPL36 MRPL39 MRPL40 MRPL41 MRPL42 MRPL43 MRPL46 MRPL48 MRPL51 MRPL52 MRPL54 MRPL55 MRPL58 MRPS10 MRPS11 MRPS12 MRPS14 MRPS16 MRPS18C MRPS21 MRPS23 MRPS24 MRPS28 MRPS33 MRPS34 MRPS35 MRPS7 MRPS9 MTG1 MTRES1 MYCBP MZT2A MZT2B NAA38 NDUFA1 NDUFA11 NDUFA12 NDUFA13 NDUFA2 NDUFA3 NDUFA5 NDUFA6 NDUFA7 NDUFA8 NDUFAB1 NDUFAF2 NDUFAF3 NDUFAF5 NDUFAF6 NDUFAF8 NDUFB1 NDUFB10 NDUFB11 NDUFB2 NDUFB3 NDUFB5 NDUFB6 NDUFB7 NDUFB8 NDUFB9 NDUFC1 NDUFS3 NDUFS4 NDUFS7 NDUFS8 NDUFV2 NDUFV3 NEDD8 NENF NIPSNAP2 NOP10 NTPCR NUBPL NUDT2 NUDT8 ORMDL2 OST4 OXLD1 PAM16 PARK7 PCBD2 PDZD11 PET100 PFDN5 PHB1 PIGY PNKD POLE4 POLR2F POLR2I POLR2L POLR3K POP5 POP7 PPIL1 PRADC1 PRXL2B PSMG4 PSTK PTRHD1 PTS PYM1 PYURF RBX1 REX1BD RNF181 ROMO1 RPA3 RPL26L1 RPP21 RPP25L RPS27L SDHAF1 SDHAF3 SDHAF4 SDHB SELENOH SF3B5 SLIRP SMDT1 SMUG1 SNAPC5 SNAPIN SNRPD2 SNRPG SRP14 SS18L2 SSNA1 SUCLG1 SWI5 TIMM10 TIMM10B TIMM8B TMEM101 TMEM141 TMEM147 TMEM160 TMEM205 TMEM208 TMEM223 TMEM242 TMEM256 TMEM258 TMEM42 TOMM5 TOMM7 TRAPPC5 TRMT112 TRUB2 TSACC TSLIG1 TUSC2 TXNDC17 UBL5 UQCC2 UQCC6 UQCR10 UQCR11 UQCRB UQCRHL UQCRQ UXT VPS25 WASHC3 ZNF593 ZNHIT1
